Source: Rummagene, which extracts columns of genes from supplementary tables. Genes are given as human symbols even where the study used another organism, and not in the table's order.

Genes (56): JPT1, RACGAP1, CD2BP2, HCFC1, CACYBP, CCT5, HDGFL2, G6PD, STMN1, TRIM28, ALDOA, EIF3D, TCOF1, CCNA2, TKT, GAPDH, H1-2, NPM1, HNRNPA1, DDX41, ZNF706, SUB1, UBE2M, CBX3, PRKDC, HMGN1, RAN, ENSA, ALDOB, H2AX, ZYX, FABP5, ALB, FAM50A, RCC2, FLYWCH2, ALYREF, RFC4, PARP1, HMGN4, HMGA1, H2AZ1, PPIA, PABPC1, ILF3, ILF2, PRCC, PPM1G, KIF2C, PRPF6, EHMT2, C19orf53, DDX39B, DDX39A, XPO5, MKI67
Column: Table2.xlsx-TN-diff-sig-genes-id

Genes (125): ZRANB2, HNRNPM, ACIN1, SUMO2, PTBP1, PPP1CC, RSL1D1, CDV3, HNRNPH1, ZNF207, PABPC1, MAPRE1, RFC4, EAF1, S100A11, THOC2, HNRNPF, PES1, PRPF6, ILF3, TOP2B, GAPDH, PCNP, PDAP1, MAGOH, HNRNPL, U2AF2, PRKDC, FAM50A, RBM10, XRCC4, PGK1, HLTF, LRPPRC, TCOF1, MPHOSPH6, HDGF, H2AZ1, NCDN, FUBP1, PFKP, DDX39A, SAFB, ALDOB, TRIM28, HDAC2, PSMA7, HCFC1, NONO, PHF6, TKT, U2SURP, PCBP2, SSB, PTMA, ADNP, HNRNPK, PPIA, MKI67, ENO1, CHD4, CCNA2, KIF2C, ALYREF, PPP1CB, NUDT21, RBMX, PCMT1, DDX18, RAN, NSUN2, IK, EIF3D, CD2BP2, XPO5, NUCLEOLIN, ARID1A, EHMT2, SFPQ, HDAC1, FKBP3, MTA2, CCT5, RBM17, JPT1, DHX9, DDX46, RCC2, UBE2M, SUB1, SNRPA1, PABPN1, PRDX1, PAK2, ILF2, CBX3, ZNF280C, FABP5, DDX41, H2AX, EMG1, HNRNPC, UBE2E1, NOP2, HNRNPU, SET, KHDRBS1, SH3GL1, ZC3H18, PRCC, SMARCC1, CEBPZ, NPM1, G6PD, RACGAP1, CDYL, PPM1G, BZW2, HMGA1, ALDOA, DFFA, STMN1, CACYBP, ZMYM3, RBM14
Column: Table2.xlsx-OS-uniCox-sig-genes-id

Genes (121): PHF6, HNRNPH1, WDR33, DDX42, ARGLU1, HDGF, SET, SF3B1, RBMX, THOC2, PRCC, HCFC1, CCT5, NUCLEOLIN, ILF3, RBM39, PTBP1, BCLAF1, RRP1B, BZW2, NPM1, KHDRBS1, HNRNPM, PTMA, PCMT1, NONO, CACYBP, SRRM1, BTF3, CEBPZ, HMGA1, XPO5, FUBP1, HNRNPU, ZNF207, RAN, ARPP19, RBM25, UBE2E1, LEMD3, TMPO, NOC3L, CDYL, MKI67, THUMPD1, HMGN1, PRDX1, PRPF6, EIF3D, HLTF, PES1, SSB, PPP1CC, PABPN1, H2AZ2, HNRNPC, NUDT5, ILF2, FKBP3, POLDIP3, PCNP, HMGN3, HNRNPK, DHX9, H2AZ1, TOP2B, DDX18, MPHOSPH6, G6PD, HSPE1, DDX46, ZC3H18, STMN1, HNRNPL, HNRNPD, TCOF1, ACIN1, RBM17, RANBP2, RFC4, HDAC2, SUMO2, RSL1D1, PPM1G, LRPPRC, PPP1CB, ZRANB2, ADNP, RACGAP1, TPR, EIF3J, PPIA, RPL5, CBX3, PSME3IP1, SFPQ, IK, SNRPA1, U2SURP, HNRNPA1, SMARCC1, SARNP, PCBP2, HDAC1, RBM10, RBM14, U2AF2, ALYREF, TRIM28, JPT2, DFFA, MAGOH, KIF2C, NSUN2, JPT1, CCNA2, RCC2, NOLC1, H2AX, HNRNPF, ENO1
Column: Table2.xlsx-PFS-uniCox-sig-genes-id

Genes (133): FAM50A, HCFC1, HDGF, FLYWCH2, RFC4, PPM1G, DDX41, KIF2C, ZMYM3, EEF1G, RPL29, G6PD, HNRNPH1, PRCC, PHF6, HNRNPA1, HNRNPK, PPP1CB, RAN, C19orf53, TPR, TMPO, CCNA2, JPT2, HMGA1, SSB, NONO, SARNP, MPHOSPH6, ZNF207, CEBPZ, MKI67, CBX3, ACIN1, PPP1CC, HDAC1, ZC3H18, PPIA, MAGOH, DDX42, HLTF, RBM39, BTF3, ALB, FKBP3, PCNP, SET, ILF3, RPL5, CCT5, EIF3D, H2AZ2, CD2BP2, DDX39A, TCOF1, CACYBP, ALYREF, EHMT2, IK, U2AF2, ADNP, JPT1, MAPRE1, RSL1D1, SUB1, PDAP1, TSSC4, HNRNPM, SMARCC1, H3C15, SNRPA1, TOP2B, WDR33, HNRNPU, SF3B1, U2SURP, RBM10, PSME3IP1, LRPPRC, HNRNPD, THOC2, HNRNPL, NPM1, ILF2, HNRNPC, KHDRBS1, FUBP1, BCLAF1, SUMO2, RBM25, ZRANB2, SFPQ, XPO5, PTMA, BZW2, PTBP1, MTA2, PCBP2, HNRNPF, PRPF6, RBMX, H2AZ1, UBE2E1, RACGAP1, DDX46, PES1, CDYL, RRP1B, NUCLEOLIN, LEMD3, SAFB, DHX9, TRIM28, RBM14, STMN1, RBM17, HDAC2, NOLC1, HMGN1, GTF2F1, KHSRP, PABPN1, ZC3H4, DFFA, H2AX, HMGN3, ALDOA, RCC2, ARPP19, ENO1, UBE2M, DDX18, NUDT5
Column: Table2.xlsx-DFS-uniCox-sig-genes-id

Genes (319): S100A6, PPP1R2B, HNRNPU, CRABP2, H2BC5, NUDT5, CBX3, HSDL2, GATAD2A, EIF3J, MBP, DHX16, EP300, HCFC1, CDC5L, CNN3, PFKP, WBP11, H2BC12, DDX3X, RALYL, SAFB, H2BC9, ZRANB2, CALM1, RFC4, RBMX, JPT2, HMGN3, H3C1, SET, PRDX1, FABP5, CDYL, HMGN4, SSB, S100A11, HMGA1, ARID3A, HNRNPF, ECHDC1, KRT10, BOLA2, TPM4, CBX5, SH3GL1, DDX41, GATAD2B, RPL24, TCOF1, RPS27A, RBM10, NCDN, RFC1, HNRNPA1, CDV3, DDX17, XPO5, PABPC1, CSRP1, IK, NOP2, EMG1, C19orf53, MTA2, EIF4G2, SNRPA1, HNRNPK, RBM39, PSMC1, EAF1, SPR, PPIA, EIF3D, MYH13, H2AX, NSUN2, AHNAK, HDGF, H2AJ, H3-3A, NOLC1, FKBP3, PPP1CC, RPL29, NUCKS1, FAM50A, KHSRP, H2AZ2, H2BC15, H2BC14, SATB1, PTBP1, CEBPZ, EIF4G1, DDX39A, CD2BP2, DDX5, HNRNPM, DFFA, ADAR, TRIM28, NUP50, RCC2, DDX46, HDAC2, STMN1, MPHOSPH6, H1-5, PPM1G, ACAT2, ACIN1, RBM14, PCBP2, PDAP1, NHLRC2, SMARCC2, THOC2, WAS, CALR, VARS1, CACYBP, H3C15, CNN2, NEFL, THUMPD1, PDLIM1, ZC3H18, ARGLU1, GFAP, TOP2B, DDX21, RPS23, PABPN1, DDX18, BRD4, RPA1, PSMA7, PPIL4, SMARCA5, ARPP19, PHC3, CALD1, PCMT1, CCNA2, HSPE1, WDR33, BZW2, TKT, ZNF706, HNRNPD, MKI67, HNRNPL, TMA7, ALB, PARP1, CFDP1, HNRNPC, HLTF, HEXIM1, SRRM2, HDGFL2, SF3A1, WIZ, SUMO2, IFI16, RRP1B, IKZF1, MAP2K4, SMC3, LGALS1, HDAC3, U2SURP, ENSA, PKM, MAGOH, CALML5, PRCC, SRRM1, LSP1, LDHB, RPL5, EHMT2, SIRT2, H2BC3, SARNP, MAGOHB, KRT1, SOD1, RANBP2, PTMA, MDC1, GTF2I, ZMYM3, TMSB4X, PSME3IP1, TRIR, PGK1, ZNF207, RPL13, LAP3, ARID1A, EEF1A1, ZNF280C, EEF1G, NUCLEOLIN, HNRNPH1, ALDH1A1, CBR1, HMGN2, COPS4, DECR1, EDF1, PES1, LCP1, ZNFX1, SRP14, SIRT1, RBM17, PCNP, H4C1, THRAP3, DDX42, RB1, PPP1CB, UPF1, H2BC26, ALYREF, TERF2, TMPO, H2BC21, GIGYF2, FLYWCH2, JMJD1C, SFPQ, ARID3B, YLPM1, RSL1D1, XRCC4, H2BC17, ZC3H4, EIF4H, NUDT21, GAPDH, HDAC1, BCLAF1, NONO, RACGAP1, UBE2E1, NOC3L, CCT5, PRPF6, HMGN1, ADNP, NPM1, RPL22, MSN, CWC15, DDX39B, SUB1, BZW1, SF3B1, BTF3, ZYX, RBM25, H2BC13, PRKDC, H2BC18, G6PD, PFN1, UBE2M, PCBP1, PHF6, TSSC4, ALDOB, S100A4, JPT1, MTA1, ENO1, H1-2, POLDIP3, MBD2, EEF2, GTF2F1, KHDRBS1, LRPPRC, PRAM1, MAPRE1, ALDOA, ILF3, KIF2C, CHERP, RECQL, CSRP2, DHRS7, RPS11, PAK2, TP53, ILF2, RAN, TPR, SMARCC1, SIRT3, RPL14, LEMD3, NUP133, RIMS1, IARS2, U2AF2, MNDA, H1-3, HMGB1, CHD4, PFKM, DHX9, VIM, FUBP1, H2AZ1, IRF2BP2
Column: Table1.xlsx-Sheet1-Symbol_ID

Paper: PMC12307209
